Source: Rummagene, which extracts columns of genes from supplementary tables. Genes are given as human symbols even where the study used another organism, and not in the table's order.

Genes (1168): TES P2RY14 FANCI ADGRA1 PTGDR TEK KIT DPP4 DPT SDC3 PTGER4 C1QA ACVRL1 DAP TNMD ID1 ARAP3 RGMA S100A4 COL2A1 SCN4A ADRA1B MAGI1 VAT1 SCARF2 C12orf75 PLTP ARHGEF26 MAST3 HSBP1L1 CCDC3 ATL1 MYDGF ACBD7 GPR153 CCM2L DOK1 RET MAN1A1 EVA1C ITPRID2 C21orf58 SYT10 EEF1A1 BCL2L15 CTSO TPPP3 F2RL2 MFNG RASL11A AVPR2 SLC25A6 GNAI2 SYTL3 TLN1 PCDHAC1 BACH2 GPX7 CBFB ARPC1B SIPA1 COBLL1 MAPK11 TWIST2 P3H4 LZTS3 CHRDL1 MOB3C GRK4 TSPAN18 NHERF2 CTBS TSHZ2 AGTR1 TBX2 ATP10D ITIH5 LUM NDRG4 ARHGAP8 ANGPT2 CD44 TAGLN3 F2R TINAGL1 CRTAM TRIM35 LRRC17 SLC6A9 SV2A GCNT4 FGR PRELP GPRC5C FBLN1 KIF14 EFHD2 AK5 PLPP2 MCTP2 SLCO2B1 HEPACAM PLS3 CD36 MBP COL6A1 ASPG ICA1 MAPK10 DGLUCY MEX3A FAM167B REM1 F2RL1 FRZB SFRP1 SULT1B1 CSRP2 ARHGAP25 CD200 PLCB4 CIDEC DOCK5 CFD PTPRE ASTN2 DISC1 GDF11 ACTB CHST3 C1QTNF2 TOP2A XXYLT1 NIBAN1 EVC NIN RAMP2 WDHD1 GPR21 GPR162 SNX7 CCDC92 SEMA3G MFSD12 AGRN CRISPLD1 KRT14 FGF10 CAPN2 RHOBTB2 GDPD5 DGKA JAM3 SOX10 RASL11B SMIM3 TRPV2 STRIP2 ABRACL PPIC S100B RASSF2 SESN2 SFRP2 PPIA CTNND2 PASK SCG3 CNN2 AKR1D1 CACNA2D3 CDH5 C1S TMSB4X COLEC11 ARHGAP27 CPAMD8 MC5R DYNC2LI1 SHROOM4 B3GNT9 WSCD1 ID2 TMEM51 FOSL2 HEXA COL6A2 FAM43A DPEP2 ADAM12 PTHLH BASP1 CH25H TRAPPC3L DGAT2 ELN EDNRA GUCY1A2 RUNX3 MYLK TIMP3 CASS4 LRRN4 MYH9 AGTR2 APCDD1 SLC6A2 CHTF8 DAZL ARHGEF28 ADAP2 LHFPL5 FMNL3 AMPD2 FUT8 RIN3 F3 PCSK6 HTR1B ANGPT1 IL17RD KCNJ8 PDLIM1 IQGAP3 C1orf216 TRPC6 FKBP10 HAPLN2 RASGEF1A CSRP1 DNAJB13 RELN LPCAT1 FAM149A SGCE OSBPL5 NFKBIE RAD54L2 PTPRJ CPN2 GREB1L TEKT2 CLDN1 CAV2 ARHGAP6 SYTL2 IL33R ETS1 PRR7 CASTOR1 HDC KCNJ15 RGS10 VASN RFLNA CFAP97D1 TCF24 HHLA2 GATA3 ASS1 RGL1 SEC24D NADK KCNQ1 JAZF1 CD1B RBP7 IP6K2 ANGPTL5 MGP SLC60A1 SMOC1 SLA HEBP1 PHC3 EMP2 CD80 RXRG SNTB2 CORO1C PLSCR5 UPK3A TAPBP PCDH1 SLIT3 CMIP SLCO2A1 PTPRZ1 FBLN2 LYPD1 OR5AS1 SLC4A11 FLT4 SLC38A1 SOCS3 CD93 ESM1 NBL1 IGF2BP1 EGR3 NEDD9 RHOBTB3 MALL AKNA LOXL3 CHODL ENPP2 TRABD2B LEF1 TNIP3 MAP7 TUBA1C SLC43A3 P2RY6 ACKR5 RHOV TTYH2 DMTN IGSF6 MDK CCDC80 PLLP TMOD3 LY86 SERTM1 OSR1 CDH11 KCNE4 EMX2 ERG IRAK1BP1 TNFRSF19 IRF6 FRMD4B CRIP2 PPP1R1C MCUB ZAP70 PID1 CMKLR2 PDGFB CLMP RANBP3L PDE3A PTX3 ARVCF SHROOM2 AGPAT4 FBLIM1 SCRN1 PMP2 DPYD PIK3C2G CSF1R CD151 ADGRG2 FAM124B ARHGEF10 ECM2 GCNT7 PXDC1 PDE1A C1R PTAFR ACSS1 ILDR2 PLP1 FHL5 RBP5 KLHL4 TMEM100 SDR42E1 THBS4 LMOD1 PSCA CSGALNACT1 NECTIN4 CMTM8 GJC2 MAB21L3 TESC MND1 HEYL XYLB EXOC3L1 COL5A1 STK10 MTURN DACT1 RASSF9 RGS5 GFAP CYTIP SBSPON UNC13B BTBD19 EMID1 SEMA7A RAPGEF3 GPX8 VSNL1 COL8A1 C1QTNF4 MGST1 DCLK1 LRRC10B CDKN2A CD4 BACE2 TMOD2 COL4A2 SATB1 C1QTNF5 BICC1 GALNT3 NTN3 DHFR RDM1 RAB15 GFPT2 RNF122 EBF1 COL1A2 NINJ1 SULF2 CALHM5 METRNL LHX6 TMEM150C TMEM268 CFAP68 CTSK RPS6KL1 COLGALT2 ZNF516 MAP1B CHSY3 BDKRB1 TMEM108 WEE1 CCL5 DLGAP5 CRABP2 VOPP1 NTNG1 SDC1 RASD2 PREX1 CLBA1 TUBB6 DSEL MYO5A TNFRSF1A GAS2L3 DYNC1I1 NDRG1 FN1 FAT4 DHCR24 MCF2L HS3ST1 PTGS1 CCNI2 CA10 TNFRSF1B CMTM6 RAB7B ADA LYVE1 FOXO6 MRC1 MXRA8 SHE MCTP1 SLC16A1 NINJ2 P4HA3 PLK3 OASL CAP1 F8 PISD CPM DIRAS1 ANGPT4 ALOX5 SCD PARVG PPEF1 FGF12 MGAT2 NCF4 DRP2 TMEM61 THBS2 HAS3 TEC NPY2R USP43 COX7A2 CD82 TIAM2 MYO1B CGAS CHST15 GJA5 GUCY1A1 RPL3 WDR86 COL1A1 BCAS1 LUZP1 TPM4 HIC1 TMEFF2 APOA1 CWH43 TCF15 CENPW ONECUT3 SORCS1 ELOVL7 CD8B KCTD12 KIF18B SYNPR GLI1 TACC3 PPP1R3D TKT HOXB7 TLCD2 FLVCR2 GAS2L1 PECAM1 IGFBP4 SYTL1 CNN3 DRAM1 DDR2 CD300LG ITPKA NRCAM PDGFD P2RX1 NIBAN2 MYH11 SOX18 ITGB8 CHST13 NHSL2 THBS1 FST HRH2 PLEKHG5 NTRK3 HELLS CD9 CLDN19 DPYSL3 KLHDC8A SRGAP3 RERG INHBA SLC25A5 NFASC DCN SOCS1 IFNA1 LRRTM4 DPYSL2 OLFML2B ZWILCH CMTM3 ST6GAL1 SYT2 SDK2 ADGRG6 ARHGAP19 SELENOM EMP1 NIPAL1 C7 PTGER2 ST3GAL4 RNASE4 KRTCAP3 VCAN CA5B ATP6V1C2 GJA1 CACNA1C RGS11 ICOSLG MASTL CSPG5 RNF152 NXNL1 PPP2R2B GLDN CDH19 BIRC7 FYN RGS2 PSTPIP1 FABP4 RAB37 MGAT4C TMSB15B ANXA7 OGN CYRIA APLN FABP5 EBF4 STOML1 PHYHIPL C1QB GJC1 CSF2RA PRR11 IRAG1 KANK4 OAF JAG1 KIF2C SERPINF1 ID4 LIMA1 CBX5 DBN1 CAPG MMRN1 LPAR2 F13A1 STAB1 HES6 ANXA5 VAV2 ADAMTS7 RNF24 MANBA CPZ IQGAP1 AEBP1 SLC16A2 RARRES2 EGFLAM EFHD1 BCR SLC22A3 ICOS LVRN FAP TOR4A CMKLR1 HBM WSCD2 LY6E FMOD RAB3B TLCD5 COL28A1 DLL1 IFITM3 ANGPTL2 ARHGEF9 BBOX1 CDC20 RNF19B DIO2 GLIPR2 TGFBR3 KIAA0513 PLXND1 RAPGEF5 ID3 TJP2 COL5A2 P2RY10 GNG2 GFRA2 NTN1 SLC38A2 MDGA1 HEY2 NAPB THSD1 MECOM CDC42SE2 CASP8 PLEKHH2 CEP85L KCNK2 SLC49A3 TARP PHLDA2 SH3TC1 HRH1 MAP2 RSPO1 SRPX FES FLNB MAPRE2 GATD1 WBP1L MARCKSL1 ADRA2C CYBA DOCK10 PPARG RFLNB PRRX1 PKIB PLA2G2A LASP1 PALM MYL6 CNOT12 DTL MST1R ADORA2A SLC46A2 DCTD CYP4V2 SLC12A7 TNFSF10 JAM2 GPR34 CDR2 TPM3 GLI2 CENPF HNMT NELL2 CD164L2 ASXL3 SEC61A1 MMP27 ZNFX1 THY1 MSN PYGB SLC24A4 ETV4 ENTPD1 ISLR LMTK1 HYCC1 IFITM5 ARL4A DGKD PRCP BAIAP2 NMI MTHFD1L TGM2 ELOVL5 HMCN1 SFRP5 TMED3 LBX2 FAM110B RBBP8 LTBP1 TLR4 GNG10 TGFBI COL8A2 CCL17 PLK2 MSMO1 CALD1 CNTN4 LRTOMT OLFML1 COXFA4L3 SUSD3 TWIST1 TAFA3 BORA NUP93 CITED4 ADGRL4 SMIM5 VILL PRDM16 CBX2 NPTX2 NEK3 ASAP2 ITPR2 LPAR1 CPNE8 TMEM229B CTBP2 PTTG1IP VWF AGL CIP2A MAPK8IP2 CD2AP SEMA3D TTC24 SCIN EDN2 CKB SLC6A6 MGAT3 MAPK12 CALHM2 HPGD CRTAC1 RASSF1 EPHB6 BANK1 RNASE6 NPL SGK3 MYO1A HAS2 CLIC2 LSS ANXA1 HSD11B2 ASIC4 TMEM200A ZYX TMEM204 LPL GNLY HSPA12A NDP OPHN1 RUNDC3A B4GALT1 GDF5 ALDOC SOX17 RGS18 TSPAN2 LBH SLC6A4 SLC16A3 ADRB1 CMTM7 CADM3 PCDH12 MREG CAV1 SYBU NOTCH2 DTNA GM2A SACK1A MPZ TAGLN FBLN5 ABR TFCP2L1 FAM13C PLCXD1 GEM NTNG2 KCNQ4 RASGRF2 VPS37D LMO2 LIPH ABI3 CNTN1 NHERF4 RIMKLB HPCAL1 STAMBPL1 FGF7 TUBB2B ADCY2 RHBG BUB1B APBA1 BGLAP AGTRAP ARPC5 KDELR3 NSMF LPAR4 P2RX4 CKMT1A MYL9 WNT5A IL10RA CRYBA1 COL3A1 COLEC10 COLEC12 LAMP5 ADIPOQ POSTN WDR35 VIPR2 MAP3K1 UGT8 KCNQ5 ISYNA1 COQ8B ADAMTS15 AFAP1L1 CDK15 GAL3ST1 CCDC85A PLA2G4F GALNT16 GALNT12 DOCK9 COL20A1 AIF1L RASGEF1B GPR20 NTS HEXB HLX ANKRD13B HMOX1 HTRA3 TLR3 F10 GASK1B TRIL TENM4 CHRNB4 TIE1 BEAN1 HTR2B RGS14 CARF UNC5B GALNT17 ACTG2 OMG TPD52 FLI1 SPIRE2 S1PR3 FOXS1 GREM2 C1QTNF7 MAP3K21 PTPN9 FGFR3 DIPK1C SCUBE3 MDFIC IFT56 DTX1 CLCN1 TMEM140 HTRA1 IQGAP2 MEOX2 HHEX APCDD1L PROCR PRKAR2B NGF UBE2E2 MMP2 PTBP1 ARAP2 LHFPL6 KCNAB1 ADAMTS10 LRRC15 SNCA CENPO LRRK1 DHH SOD3 DACT2 CDK1 NUF2 CXCL12 PCSK2 RBPMS2 WFIKKN2 TBC1D30 SMC2 HHIP SORBS1 COL14A1 ANGPTL1 CCR2 GNG4 USH2A NOTCH1 NOD1 ANOS1 VSIG4 SFR1 HAPLN3 CD3E RARRES1 CAMKK1 PTGR1 LUZP2 TMEM119 SALL4 MDFI GATA6 AQP1 S100A11 ANPEP ACTA2 CCN2 PLAC9 VANGL2 ADGRG1 NDNF GPRIN3 RAPGEFL1 XCR1 ANTXR2 CHL1 C1QC TAGLN2 ACKR4 SH3BGRL LDB2 ADAM33 FZD3 PKIG UGDH ZZEF1 THEMIS2 SPARC SKAP1 S100A6 IFNAR1 SYT17 DUSP7 LITAF HOXB4 SERPINE2 PTPRF PDLIM4 SH3BGRL3 ELK3 PRTG SH3GL3 RUNDC3B BST1 GPR37L1 ACTN1 PTCHD1 ITGB3 WIPF1 OXTR LHFPL2 SINHCAF CLEC3B TACC1 OLFM3 CCN4 COTL1 CD200R1 RPP25 EGFL7 PGR S100A16 CPE PREX2 AFAP1L2 NUSAP1 FNDC1 PDGFRB HMG20B ARHGEF3 CRIP1 PRDM8 SOX13 MINDY4 COL4A1 FAM107B EHD2 NKAIN4 APBA2 MAB21L1 IGFBP7 CCDC71 FAT1 NTN4 ABCG2 MTMR11 ALG12 GLT8D2 CNTNAP1 COL6A3 ARSJ ABHD12 MFAP5 ENPP3 LDHB DSTN NOS1 PLIN1 SEMA5A ASAP1 CYSLTR1 CDC42EP1 TVP23A TTC9 CFTR TUBA1A ERBB4 EGR2 LAMA3 CPXM1 PRKCD RGS4 PHKA2 ADRA2A KIRREL1 BEST4 TNFAIP8 DEF6 PATZ1 FRMD6 KIAA1755 DIPK2B SORBS2 SH2D3C CRLF1 PLBD1 SLC2A10 SWAP70 SRXN1 AQP3 CRELD2 FAS INHBB NPC2 SYNDIG1L ITM2C FCHSD1 GPR65 EMILIN2 FGL2 RAB32 BATF MFAP2 ATP2A3 OSBPL3 STARD5 MYCT1 PHACTR3 NSDHL ZDHHC15 EFEMP1 RAMP3 ALOX5AP ERBB3 CHMP4C TMEM158 ANXA2 CADPS2 EOGT GGT5
Column: 12864_2019_6221_MOESM1_ESM.xlsx-Sheet1-Unnamed_1
Caption: A total of **1**  Additional file 1. The screened DEGs between HTG and LTG group

Genes (14): CIDEC FABP5 SCD PLIN1 CD36 PPARG MSMO1 CH25H LSS NSDHL FABP4 ADIPOQ DHCR24 LPL
Column: 12864_2019_6221_MOESM6_ESM.xlsx-Sheet1-The_specific_primers_for_qRT-PCR_in_this_study
Caption: the Primer-BLAST on the NCBI website, and specificity was determined using BLASTN (Additional file **6**)  Additional file 6. The specific primers for qPCR in this study

Genes (16): MSMO1 CIDEC ADIPOQ CH25H LSS PPARG APOA1 DHCR24 SCD HPRT1 LPL NSDHL FABP5 PLIN1 CD36 FABP4
Column: 12864_2019_6221_MOESM6_ESM.xlsx-Sheet2-The_specific_primers_for_qRT-PCR_in_this_study
Caption: the Primer-BLAST on the NCBI website, and specificity was determined using BLASTN (Additional file **6**)  Additional file 6. The specific primers for qPCR in this study

Genes (56): ACSS1 SOCS3 CAMKK1 ADIPOQ DGKA SCD LPL MAPK10 CYP4V2 HYCC1 RBP7 ALDOC PPARG ADRB1 FYN LSS CIDEC AKR1D1 DGAT2 NSDHL CD200 COL1A2 EDN2 MSMO1 DHCR24 FABP4 CYTIP C1QTNF2 NPC2 COL5A1 RBP5 COL4A2 ALOX5 CH25H CCM2L ADRA1B ITGB3 ELOVL7 CIP2A COL6A1 PMP2 ARL4A ELOVL5 FABP5 CD80 PLIN1 UGT8 CD8B CD4 CNTN1 AGPAT4 DGKD APOA1 COL6A3 CD36 CNTNAP1
Column: 12864_2019_6221_MOESM2_ESM.xlsx-Sheet1-Unnamed_1
Caption: Based on 1**2**  Additional file 2. The 59 DEGs related to lipid metabolism

Paper: PMC6858653
